Gene lists read by software from the paper's tables and supplementary files (Rummagene). Names were converted to human gene symbols, whatever the organism studied; row order is not kept.

Genes (16): AFP ALCAM CD34 CD44 CDH5 COL1A1 DES FABP4 GAPDH GFAP KRT14 MYF5 MYOG PECAM1 PTPRC RGCC
Column: pone.0110744.s008.doc-0-Genes
Caption: cDNA was generated as previously described [14]. All primers/probes used are listed in the **Table S2**  Information of primers and probes used for qPCR. Abbreviations: GAPDH, glyceraldehyde-3-phosphate dehydrogenase; AFP, alpha fetoprotein; α-SMA, alpha smooth muscle actin; FABP4, fatty acid binding protein 4; RGC32, response gene to complement 32 protein; COL1A1, Collagen, type I, alpha 1; MYF5, Myogenic factor 5; MYOG, Myogenin or myogenic factor 4; GFAP, Glial fibrillary acidic protein; E-SELE, E-selectin; vWF, Von Willebrand factor; C/EBP, CCAAT-enhancer-binding protein; PPAR, Peroxisome proliferator-activated receptor.(DOC)  Click here for additional data file

Paper: PMC4206444
